Paper: PMC11629014
Gene lists read by software from the paper's tables and supplementary files (Rummagene). Names were converted to human gene symbols, whatever the organism studied; row order is not kept.

Column: jitc-12-12-s002.xlsx-Cluster_5-gene
Genes (74): ACTB ACTG1 AGRN AHNAK ANXA2 APOE B2M BTG1 C3 CA9 CEBPB CFL1 COL1A1 COL3A1 COL5A1 COL5A2 COL6A1 COL6A2 COL7A1 CTSB DDIT4 DPP7 EEF1G EEF2 ENO1 FN1 FTH1 FTL IER3 IGFBP4 IGFBP7 IL32 IRX2 KRT17 LGALS1 LGALS3BP LMNA MARCKS MMP2 MT-ATP6 MT-CO2 MT-CO3 MT-CYB MT-ND1 MT-ND2 MT-ND4 MT-ND4L MT-ND5 MT-ND6 MYC NDRG1 OAZ1 PFN1 PKM PSAP RACK1 RHOB S100A2 S100A6 SLC2A1 SOD2 SPARC SQSTM1 TGFBI TIMP1 TIMP2 TMSB10 TMSB4X TNC TPM1 TPM2 UBA52 VEGFA VIM

Column: jitc-12-12-s002.xlsx-Cluster_6-gene
Genes (2326): A4GALT AAMP AATF ABCA1 ABCC1 ABCC3 ABCF1 ABL1 ABL2 ACAA1 ACADVL ACAP2 ACAP3 ACAT1 ACBD3 ACKR3 ACO1 ACSL4 ACTB ACTG1 ACTN1 ACTN4 ACTR1A ACTR1B ACTR3 ADAM12 ADAM17 ADAM9 ADAR ADD1 ADGRE5 ADIPOR1 ADM ADPGK ADRM1 AFAP1 AFDN AFF4 AGFG1 AGRN AGTRAP AHCY AHDC1 AHNAK AHNAK2 AHSA1 AIMP1 AIP AKAP11 AKAP13 AKAP17A AKAP8L AKIRIN2 AKR1B1 AKT1 AKT1S1 ALDH18A1 ALDOC ALG13 ALKBH5 ALKBH7 AMFR AMOTL1 AMOTL2 AMPD2 ANAPC11 ANAPC16 ANAPC2 ANAPC5 ANGPTL4 ANKH ANKHD1 ANKLE2 ANKRD10 ANKRD11 ANKRD28 ANKZF1 ANO6 ANO9 ANTXR1 ANTXR2 ANXA1 ANXA11 ANXA2 ANXA4 ANXA5 ANXA6 ANXA7 AP1M1 AP1S1 AP2A1 AP3D1 AP5Z1 APBB3 APEX1 APH1A API5 APLP2 APOC1 APOE APP APRT ARAF ARAP1 ARCN1 ARF1 ARF5 ARF6 ARFGAP1 ARFGAP3 ARFIP2 ARFRP1 ARGLU1 ARHGAP1 ARHGAP23 ARHGAP35 ARHGDIA ARHGEF1 ARHGEF2 ARID1B ARID5B ARIH1 ARIH2 ARL1 ARL2 ARL2BP ARL4C ARL6IP4 ARL6IP5 ARL8A ARL8B ARLN ARMCX3 ARPC1B ARPC2 ARPC4 ARPP19 ARRDC3 ASAP1 ASAP2 ASH1L ASPH ASS1 ASXL1 ATF2 ATF4 ATF6B ATN1 ATOX1 ATP11B ATP13A3 ATP2B4 ATP2C1 ATP5F1B ATP5F1D ATP5F1E ATP5MC2 ATP5MC3 ATP5ME ATP5MG ATP5PD ATP6AP1 ATP6AP2 ATP6V0C ATP6V0D1 ATP6V1B2 ATP6V1E1 ATP6V1F ATP6V1G1 ATP9A ATRAID ATRX ATXN1 ATXN1L AUP1 AURKAIP1 AVPI1 AXL AZI2 B2M B4GALT1 B4GALT2 B4GALT5 BACC1 BAD BAG1 BAG3 BAG6 BASP1 BAX BBC3 BBLN BBX BCAP31 BCAR1 BCAT1 BCKDK BCL10 BCL2L1 BCL2L13 BCL3 BCL7C BCL9L BCOR BET1L BEX3 BGN BHLHE40 BHLHE41 BID BLCAP BLOC1S1 BLVRB BMP1 BMP2 BNIP2 BNIP3L BPNT2 BRD1 BRD2 BRD3 BRD4 BRD9 BRI3 BSDC1 BSG BST2 BTAF1 BTBD1 BTBD2 BTF3L4 BTG1 BUB3 BUD23 BUD31 BZW2 C11orf58 C11orf68 C12orf57 C14orf132 C19orf33 C19orf53 C1QTNF1 C1R C1S C3 C9orf78 CA12 CA9 CAB39 CACUL1 CALCOCO2 CALD1 CALM2 CALM3 CALR CALU CAMK2D CAMLG CAMSAP2 CAND1 CANX CAPN1 CAPN2 CAPNS1 CAPRIN1 CAPZA2 CAPZB CARD19 CARHSP1 CARM1 CASC3 CASK CASP4 CASP8 CAST CAT CAV1 CAV2 CAVIN1 CBFB CBLB CBX3 CCDC107 CCDC124 CCDC47 CCDC50 CCDC6 CCDC85B CCDC9 CCN1 CCND1 CCNG2 CCNI CCNL1 CCNL2 CCNY CD109 CD151 CD276 CD2AP CD44 CD46 CD47 CD55 CD63 CD68 CD74 CD81 CD82 CD9 CD99 CDC25B CDC34 CDC37 CDC42EP1 CDC5L CDC73 CDCP1 CDH13 CDH2 CDK16 CDK18 CDK4 CDK5RAP3 CDK9 CDKN1A CDKN1B CEBPB CEBPD CELF1 CENPT CEP250 CEP72 CERCAM CERS2 CFDP1 CFL1 CFLAR CHCHD2 CHD2 CHERP CHID1 CHLSN CHMP1B CHMP2A CHMP2B CHMP4B CHP1 CHPF CHPF2 CHST11 CHSY1 CHTOP CHURC1 CIAO1 CIAO2B CIB1 CIC CIRBP CITED2 CIZ1 CKAP4 CKAP5 CKLF CLDND1 CLEC2B CLIC1 CLIC4 CLINT1 CLIP1 CLIP2 CLK1 CLK3 CLMP CLPTM1 CLPTM1L CLSTN1 CLTA CMC4 CMIP CMPK1 CMSS1 CMTM3 CNBP CNN2 CNOT12 CNOT8 COA4 COL16A1 COL17A1 COL18A1 COL1A1 COL27A1 COL3A1 COL4A5 COL5A1 COL5A2 COL6A1 COL6A2 COL6A3 COL7A1 COLGALT1 COMT COPA COPB1 COPB2 COPE COPG1 COPRS COPS2 COPS6 CORO1B CORO1C COTL1 COX11 COX4I1 COX6A1 COX7A2 COX7A2L COX7C COX8A COXFA4 CP CPA4 CPNE1 CPSF6 CREB5 CREBBP CREBZF CREG1 CRIP2 CRKL CRLF2 CRTAP CRTC2 CSDE1 CSF2 CSNK1D CSNK1E CSNK1G2 CSNK2A2 CSPG4 CSRNP1 CSRP1 CST3 CSTB CTDNEP1 CTDSP1 CTDSP2 CTIF CTNNA1 CTNND1 CTSA CTSB CTSC CTSD CTSL CTSZ CTTN CUEDC2 CUL4A CUL4B CUTA CUX1 CWC15 CXCL2 CXCL8 CXorf38 CYB5B CYB5R3 CYB5R4 CYBA CYC1 CYFIP1 CYTH2 DAB2 DAG1 DAP DAP3 DAPK3 DARS1 DAXX DAZAP2 DBN1 DBNL DCAF7 DCBLD2 DCTD DCTN1 DCTN2 DCTN3 DCTN4 DDAH2 DDB1 DDHD2 DDIT3 DDIT4 DDR1 DDRGK1 DDT DDX1 DDX21 DDX24 DDX27 DDX39A DDX3X DDX42 DDX5 DDX6 DEDD2 DEGS1 DENND2B DENND4C DENND5A DEPP1 DERL1 DFFA DGKD DGUOK DHRS3 DHX15 DHX30 DHX38 DIAPH1 DKC1 DKK3 DLD DLG1 DLG5 DLGAP4 DMWD DNAJA2 DNAJB11 DNAJC21 DNAJC5 DNAJC7 DNM2 DNTTIP1 DOCK5 DPM1 DPP7 DPYSL2 DRAM1 DRAP1 DSE DSG2 DSP DST DSTN DTD1 DTNA DUS1L DUS3L DUSP1 DUSP10 DUSP11 DUSP23 DUSP3 DUSP4 DUSP7 DVL1 DVL3 DYM DYNC1I2 DYNC1LI2 DYNC2I1 DYNLL2 DYNLRB1 DYNLT1 E2F4 EAF1 EBNA1BP2 EBP ECE1 ECH1 ECHS1 ECI2 ECPAS EDC4 EDEM1 EDIL3 EEA1 EEF1B2 EEF1G EEF2 EEIG1 EFEMP1 EFHD2 EFNA1 EFNB1 EFTUD2 EGFR EGLN1 EGLN3 EGR1 EHBP1L1 EHD1 EHD2 EHD4 EHMT1 EI24 EID1 EIF1 EIF1B EIF2A EIF2AK1 EIF2B5 EIF2S1 EIF3A EIF3B EIF3D EIF3G EIF3L EIF3M EIF4A1 EIF4A3 EIF4B EIF4E2 EIF4EBP1 EIF4G1 EIF4H EIF5 EIF6 ELAVL1 ELK1 ELL ELL2 ELOF1 ELOVL1 EMC10 EMC3 EMC4 EMC7 EMD EMP1 EMP3 ENAH ENO1 ENO2 ENOSF1 ENY2 EP300 EPAS1 EPN1 EPRS1 ERBIN ERCC1 ERF ERGIC3 ERO1A ERP44 ERRFI1 ESD ESYT2 ETFA ETFB ETS1 ETS2 ETV6 EVA1A EVL EXOC3 EXOC7 EXOSC10 EXOSC6 EXT1 EZR F3 FAAP20 FADS3 FAM114A1 FAM120A FAM120AOS FAM13A FAM162A FAM174C FAM193B FAM219A FAM3C FAM43A FAM50A FAM89B FARSA FASN FASTKD4 FAT1 FBL FBLIM1 FBRS FBXO32 FBXO7 FBXW5 FEM1B FEZ1 FHL2 FIS1 FKBP10 FKBP8 FLII FLNA FLNB FLOT2 FMNL1 FMNL2 FN1 FNBP1 FNBP4 FNDC3B FNIP1 FOSL1 FOSL2 FOXC1 FOXD1 FOXK1 FOXO3 FOXP4 FPGS FRMD4A FSCN1 FSTL1 FSTL3 FTH1 FTL FTSJ1 FUS FXR1 FXYD5 FZD8 FZR1 G3BP2 GAA GABARAP GABARAPL2 GADD45B GADD45GIP1 GATAD2A GBE1 GDF15 GDI1 GGNBP2 GHITM GIGYF1 GJA1 GJB2 GLO1 GLRX GLRX3 GNA15 GNAI2 GNAI3 GNAQ GNB1 GNB2 GNL1 GNL3 GNL3L GOLGA2 GOLGA3 GOLM1 GOLPH3 GOSR2 GPBP1 GPC1 GPI GPNMB GPR107 GPX4 GRAMD1A GRB10 GRINA GRIPAP1 GRK2 GRN GRSF1 GSDME GSN GSTK1 GSTO1 GSTP1 GTF2F1 GTPBP2 GTPBP6 GUCD1 GUK1 GXYLT2 GYPC GYS1 H1-0 H1-10 H1-2 H1-3 H1-4 H3-3A H3-3B HADHA HAPSTR1 HBS1L HCFC1R1 HDAC1 HDAC3 HDAC6 HDAC7 HDGF HDLBP HEBP1 HEBP2 HELZ HERC4 HERPUD1 HES1 HES4 HEXA HEXB HGS HIGD2A HILPDA HINT1 HIPK2 HIPK3 HIVEP2 HK1 HK2 HM13 HMG20B HMGB2 HMGN1 HMGN3 HMGN4 HMOX1 HNRNPA0 HNRNPA2B1 HNRNPA3 HNRNPC HNRNPD HNRNPDL HNRNPF HNRNPH2 HNRNPH3 HNRNPK HNRNPL HNRNPR HNRNPU HNRNPUL1 HNRNPUL2 HOMER3 HPCAL1 HPS1 HPS3 HPS4 HRAS HSD17B10 HSF1 HSP90AA1 HSP90AB1 HSPA13 HSPA5 HSPA8 HSPB1 HTATIP2 HTRA1 HUWE1 HYCC1 HYOU1 IAH1 IARS2 IBTK ICAM1 ID2 IDH3B IDH3G IDS IER2 IER3 IER5 IER5L IFI16 IFI27 IFI27L2 IFITM3 IFNGR2 IFRD1 IGBP1 IGFBP4 IGFBP7 IK IKBKB IKBKG IL13RA1 IL13RA2 IL1A IL1RAP IL32 IL33 IL6 ILF3 IMP3 IMP4 IMPDH2 INF2 INO80B INPPL1 INTS1 INTS11 IP6K2 IQGAP1 IQSEC1 IQSEC2 IRAK1 IRAK2 IREB2 IRF2BP2 IRS2 IRX2 ISCU ITCH ITGA2 ITGA3 ITGA5 ITGAV ITGB1 ITGB3 ITGB4 ITM2B ITPA ITPR1 ITPR3 ITPRID2 ITPRIPL2 JMJD1C JMJD6 JOSD1 JPT2 JUN JUNB JUND JUP KANSL1 KAT5 KCMF1 KCNMA1 KCTD20 KDELR2 KDM1A KDM2A KDM3A KDM4B KDM5B KDM5C KDM6B KDM7A KDSR KHDRBS1 KHSRP KIAA0930 KIAA1191 KIAA1217 KIAA2013 KIF1B KIF2A KIF5B KIFC3 KIRREL1 KLC1 KLF10 KLF13 KLF16 KLF5 KLF6 KLF7 KLHDC4 KLHL21 KLHL24 KLHL5 KMT2C KMT2E KPNA1 KRT10 KRT17 KRT5 KRT7 KRT75 KRT8 KRTCAP2 KXD1 KYNU LAMA5 LAMB1 LAMB2 LAMB3 LAMC1 LAMC2 LAMP1 LAMP2 LAMTOR1 LAMTOR4 LAPTM4A LAPTM4B LASP1 LCOR LCP1 LDB1 LDHB LDOC1 LEMD2 LENG8 LGALS1 LGALS3 LGALS3BP LGALS8 LHFPL2 LIMA1 LIMD1 LIMK1 LIN7C LITAF LIX1L LMAN1 LMAN2 LMF2 LMNA LONP1 LONP2 LOXL2 LPAR3 LPCAT1 LPP LRFN4 LRP1 LRP10 LRPAP1 LRPPRC LRRC41 LRRC58 LRRC59 LRRC8A LRRFIP1 LSM14B LSM4 LSM7 LSM8 LSS LTA4H LTBP3 LTBP4 LTBR LUC7L LUC7L2 LUC7L3 LUZP1 LY6E LZTS2 M6PR MACF1 MACROD1 MAD1L1 MAD2L2 MAF MAF1 MAFF MAFK MAGEC2 MAGED1 MAGED2 MAGT1 MAN1B1 MANBAL MANF MAP1LC3B MAP2K2 MAP2K3 MAP2K7 MAP3K11 MAP3K2 MAP3K20 MAP3K7 MAP4 MAP7D1 MAPK1 MAPK3 MAPK6 MAPK7 MAPK8IP3 MAPKAPK2 MARCHF5 MARCHF6 MARCHF7 MARCKS MARCKSL1 MARK3 MAST4 MAT2A MAX MBD2 MBNL1 MBNL2 MBTPS1 MCAM MCL1 MCM7 MCMBP MCRIP1 MCTP2 MDH2 MDM2 MDM4 MEA1 MEAF6 MED10 MED14 MED15 MED25 MEF2A MEF2D MET METRNL METTL26 METTL9 MEX3D MFF MFGE8 MGAT4B MGST1 MGST3 MICAL2 MICAL3 MICALL2 MICOS10 MIDEAS MIDN MIF MIMS1 MINK1 MKNK2 MKRN2 MLF2 MLLT1 MLLT11 MLLT6 MLST8 MLX MME MMP2 MMP24OS MOB3A MOCS2 MORF4L1 MORF4L2 MOV10 MPG MPI MPRIP MPST MPV17 MRC2 MRGBP MROH1 MSANTD3 MSC MSI2 MSN MT-ATP6 MT-CO2 MT-CO3 MT-CYB MT-ND1 MT-ND2 MT-ND3 MT-ND4 MT-ND4L MT-ND5 MT-ND6 MT1E MT1X MT2A MTA1 MTCH1 MTCL2 MTDH MTFP1 MTG1 MTHFD2 MTMR2 MTPN MTSS1 MTSS2 MUC1 MXD4 MXI1 MXRA7 MYADM MYBBP1A MYC MYDGF MYH9 MYL6 MYL6B MYL9 MYO10 MYO1B MYO1E MYO9B MYOF NAA10 NAB1 NAB2 NABP1 NAMPT NARF NARS1 NAV1 NAV2 NBR1 NCBP2 NCK1 NCKAP1 NCKIPSD NCLN NCOA3 NCOR1 NCOR2 NCS1 NCSTN NDE1 NDFIP1 NDRG1 NDUFA1 NDUFA10 NDUFA11 NDUFA2 NDUFAB1 NDUFAF3 NDUFAF8 NDUFB10 NDUFB11 NDUFB5 NDUFB6 NDUFB7 NDUFB8 NDUFB9 NDUFC1 NDUFC2 NDUFS2 NDUFS3 NDUFS4 NDUFS5 NDUFS6 NDUFV1 NDUFV2 NECAP2 NECTIN1 NECTIN2 NEDD4 NEDD8 NEK6 NEK7 NELFA NELFCD NENF NET1 NF1 NF2 NFAT5 NFE2L1 NFE2L2 NFIC NFIL3 NFIX NFKB2 NFKBIA NFKBIE NFKBIL1 NFKBIZ NFX1 NGLY1 NHP2 NHSL3 NIBAN2 NINJ1 NIPBL NIPSNAP2 NISCH NIT2 NKAP NLN NMD3 NME1 NME2 NME3 NME4 NMRAL1 NMT1 NNMT NNT NOB1 NOL3 NONO NOP14 NOP16 NOP53 NOP56 NOP58 NOTCH1 NPC2 NPDC1 NPEPL1 NPEPPS NPTN NQO1 NR1D1 NR1H2 NR3C1 NRAS NRBP1 NRBP2 NREP NSA2 NSMF NSUN2 NT5C NT5C3B NT5DC2 NT5E NTMT1 NUCB1 NUCKS1 NUCLEOLIN NUDC NUDCD3 NUDT21 NUFIP2 NUMA1 NUMB NUMBL NUP58 NUP62 NUP85 NUPR1 NUS1 NUTF2 OAZ1 OAZ2 OCIAD2 OGA OGFR OGT OLFML2A OPA1 OPTN OS9 OSBP OSBPL8 OSBPL9 OSER1 OSMR OTUB1 OTULIN OXA1L OXSR1 P3H2 P4HA1 P4HA2 P4HB PA2G4 PABPC4 PACS1 PAFAH1B1 PAFAH1B2 PAG1 PALM2AKAP2 PAM16 PANX1 PATL1 PBX2 PCBP1 PCBP4 PCGF2 PCGF3 PCIF1 PCM1 PCMT1 PCOLCE PCSK6 PDCD10 PDCD4 PDCD6 PDCD6IP PDE4D PDGFA PDGFC PDHA1 PDIA3 PDIA5 PDIA6 PDK1 PDLIM1 PDLIM4 PDLIM7 PDPN PDXK PEA15 PEBP1 PEDS1 PELO PER1 PERP PES1 PFDN2 PFDN5 PFKFB3 PFKFB4 PFKM PFKP PFN1 PFN2 PGAM1 PGD PGF PGLS PGM1 PGM3 PGRMC1 PGRMC2 PHB2 PHC2 PHC3 PHF1 PHF10 PHF21A PHF3 PHLDA1 PHLDA2 PHLDA3 PHLDB1 PHLDB2 PHPT1 PHRF1 PI4K2A PICALM PIEZO1 PIGT PIK3R2 PILRB PIM1 PIM3 PITPNB PITRM1 PJA2 PKIG PKM PKN1 PLAU PLAUR PLBD2 PLCG1 PLD3 PLEC PLEKHA1 PLEKHB2 PLEKHG3 PLEKHM2 PLEKHO1 PLIN3 PLOD1 PLOD2 PLOD3 PLP2 PLS3 PLSCR3 PLXNA1 PLXNA3 PLXNB2 PMEPA1 PML PMM1 PMP22 PMPCB PNISR PNN PNPLA2 PNRC1 POLD2 POLDIP2 POLDIP3 POLE3 POLR1D POLR2A POLR2C POLR2E POLR2H POLR2I POLR2L PPAN PPDPF PPFIBP1 PPHLN1 PPIA PPIB PPIF PPME1 PPP1CA PPP1CB PPP1R12C PPP1R13L PPP1R14B PPP1R15A PPP1R15B PPP1R18 PPP1R3B PPP1R7 PPP1R9B PPP3CA PPP4C PPP4R1 PPP4R2 PPP6R1 PQBP1 PRAF2 PRDM1 PRDX2 PRDX4 PRDX5 PRDX6 PRKAA1 PRKACA PRKAR1A PRKCD PRKCSH PRKDC PRMT1 PRMT2 PRMT2IP PRNP PROCR PRP4K PRPF19 PRPF31 PRPF40A PRPF6 PRPF8 PRPS2 PRRC2A PRRC2B PRRC2C PSAP PSENEN PSMA7 PSMB1 PSMB10 PSMB2 PSMB4 PSMB5 PSMB8 PSMB9 PSMC3 PSMC4 PSMC5 PSMD12 PSMD13 PSMD3 PSMD6 PSMD7 PSMD9 PSME1 PSMF1 PSMG3 PTAR1 PTBP1 PTBP3 PTGES PTGES2 PTGFRN PTGS1 PTK7 PTMS PTN PTOV1 PTPA PTPN1 PTPN12 PTPN14 PTPRF PTPRK PTPRS PTTG1IP PUF60 PUM1 PUM2 PURB PWP1 PXN PYCR1 PYGB QKI QRICH1 QSOX1 R3HDM4 RAB10 RAB11B RAB11FIP5 RAB12 RAB13 RAB14 RAB18 RAB1A RAB1B RAB21 RAB23 RAB27A RAB2A RAB31 RAB32 RAB34 RAB40C RAB5C RAB6A RAB7A RAB8A RAB9A RABAC1 RABGGTB RABL6 RAC1 RAC2 RACK1 RAD23A RAD23B RAF1 RAI14 RALA RANBP9 RAP2B RAPGEF1 RARA RARS1 RARS2 RASA3 RB1CC1 RBBP7 RBCK1 RBFOX2 RBM15B RBM25 RBM3 RBM33 RBM39 RBM5 RBM6 RBMS3 RCN3 REEP5 RELA RELB RER1 RERE RETREG2 REXO2 RGS3 RHBDD2 RHOA RHOB RHOC RHOQ RHOT2 RICTOR RILPL1 RIN2 RIOK3 RNASEK RND3 RNF10 RNF114 RNF115 RNF126 RNF149 RNF168 RNF181 RNF187 RNF19B RNF213 RNF40 RNF44 RNF7 RNH1 RNMT RNPS1 ROMO1 RPAIN RPF2 RPN1 RPN2 RPP21 RRAD RRAS RRBP1 RSRC2 RSRP1 RTF1 RTF2 RTL8A RTL8C RTN3 RTN4 RTN4RL2 RTTN RUNX1 RUSF1 RXRA RYBP S100A10 S100A11 S100A13 S100A16 S100A2 S100A4 S100A6 SACK1H SAFB SAMD4B SAP18 SAP30 SAP30BP SART1 SAT1 SAT2 SBNO2 SCAF1 SCAMP1 SCAND1 SCARB1 SCARB2 SCD SCP2 SCPEP1 SCRN1 SCYL1 SDC1 SDC2 SDC4 SDCBP SDF4 SDHA SEC11A SEC13 SEC14L2 SEC16A SEC22B SEC24C SEC24D SEC31A SEC61A1 SEC61B SEC61G SEC62 SEC63 SEL1L SELENOF SELENOH SELENOM SELENON SELENOS SELENOW SEM1 SEMA3C SEMA3F SEMA4B SENP6 SEPTIN2 SEPTIN9 SERBP1 SERF2 SERINC1 SERINC2 SERINC3 SERP1 SERPINA1 SERPINB1 SERPINB6 SERPINE1 SERTAD2 SET SETD5 SETD7 SF3A2 SF3B1 SF3B2 SF3B3 SF3B4 SF3B5 SFXN1 SFXN3 SGCE SGSH SGTA SH3BGRL SH3BGRL3 SH3BP2 SH3BP5 SH3GL1 SH3GLB1 SH3GLB2 SH3KBP1 SH3PXD2A SH3PXD2B SHB SHC1 SHFL SHISA5 SIN3B SIVA1 SKI SKIC3 SLAIN2 SLBP SLC12A4 SLC12A7 SLC15A4 SLC16A1 SLC16A3 SLC17A9 SLC1A5 SLC20A1 SLC25A36 SLC25A37 SLC25A39 SLC25A6 SLC29A1 SLC2A1 SLC2A3 SLC2A4RG SLC35B1 SLC35B2 SLC38A1 SLC38A2 SLC39A13 SLC39A14 SLC39A6 SLC39A7 SLC3A2 SLC41A2 SLC44A1 SLC5A3 SLC6A6 SLC6A8 SLC75A1 SLC7A5 SLC9A1 SLCO4A1 SLFN5 SLK SLTM SLU7 SMAD2 SMAD3 SMAD4 SMAD7 SMARCA4 SMARCB1 SMARCC1 SMC1A SMDT1 SMIM15 SMIM26 SMOC1 SMS SMTN SNCA SND1 SNF8 SNRNP200 SNRNP70 SNRPA SNRPB SNRPC SNRPD2 SNU13 SNX1 SNX10 SNX12 SNX17 SNX21 SNX33 SNX9 SOCS1 SOD2 SORBS3 SOX4 SP100 SP3 SPAG7 SPAG9 SPARC SPATA20 SPATS2L SPCS1 SPECC1 SPEN SPG21 SPG7 SPHK1 SPIN1 SPIRE1 SPNS1 SPRY4 SPSB3 SPTAN1 SPTBN1 SPTLC1 SPTSSA SQOR SQSTM1 SRC SREBF1 SRF SRM SRP54 SRP68 SRP72 SRPK1 SRPK2 SRPRA SRPRB SRRM1 SRRM2 SRRT SRSF11 SRSF2 SRSF4 SRSF5 SRSF9 SS18 SSR2 SSR4 SSRP1 ST3GAL1 ST3GAL2 ST6GALNAC6 STAG1 STAG2 STAMBP STAP2 STARD10 STARD3 STAT3 STAT6 STAU1 STC1 STC2 STEAP3 STK24 STK25 STK4 STK40 STOML2 STRAP STRN4 STT3A STT3B STUB1 STX16 STX2 STX3 STX4 STX6 SUGP2 SULF2 SUMF2 SUMO2 SUMO3 SUN1 SUN2 SUPT5H SUPT6H SURF4 SWAP70 SYAP1 SYF2 SYMPK SYNGR2 SYT7 SZRD1 TAB2 TAB3 TADA3 TAF10 TAF11 TAF15 TAF1D TAGLN2 TANC2 TAOK1 TAP1 TAPBP TAX1BP1 TAX1BP3 TBC1D7 TBC1D9B TBCB TBX3 TCEAL4 TCEAL8 TCEAL9 TCERG1 TCF25 TCF3 TENT4A TENT5A TERF2IP TFE3 TFG TFPI TFRC TGFB1 TGFB1I1 TGFBI TGFBR2 TGIF1 TGOLN2 THAP4 THOC7 THRAP3 TIAL1 TIMM13 TIMM44 TIMP1 TIMP2 TIMP3 TKT TLE5 TLN1 TM4SF1 TM4SF19 TM9SF2 TM9SF3 TMBIM1 TMCO1 TMED2 TMED3 TMED4 TMED7 TMED9 TMEM106B TMEM132A TMEM134 TMEM14C TMEM158 TMEM165 TMEM184B TMEM219 TMEM248 TMEM250 TMEM259 TMEM263 TMEM33 TMEM41B TMEM43 TMEM45A TMEM50A TMEM59 TMEM65 TMF1 TMOD3 TMSB10 TMSB4X TMUB2 TNC TNFAIP2 TNFAIP3 TNFAIP6 TNFRSF10B TNFRSF12A TNFRSF14 TNFRSF1A TNIP1 TNIP2 TNKS TNKS2 TNRC18 TNS1 TNS3 TOM1 TOMM20 TOMM34 TOMM7 TOP1 TOP1MT TP53 TP53BP2 TP63 TPBG TPD52 TPD52L2 TPGS2 TPM1 TPM2 TPM4 TPP1 TPST2 TRA2A TRABD TRADD TRAF3IP2 TRAF4 TRAF7 TRAK1 TRAM1 TRAP1 TRAPPC2L TRAPPC3 TRAPPC5 TREM1 TRIB1 TRIB3 TRIM24 TRIM27 TRIM44 TRIM47 TRIM8 TRIML2 TRIO TRIOBP TRIP10 TRIP12 TRIP6 TRIR TRMT112 TRPC4AP TSC22D2 TSC22D3 TSC22D4 TSKU TSPAN14 TSPAN3 TSPAN4 TSPO TSPYL1 TSR1 TSR2 TSR3 TTC3 TTLL3 TTYH3 TUBA1C TUBA4A TUBB TUBB6 TUBGCP2 TUFM TUSC3 TUT7 TXNDC5 TXNL1 TXNL4A TXNRD1 TYK2 U2SURP UAP1 UAP1L1 UBA1 UBA2 UBA52 UBA6 UBAC1 UBALD2 UBAP2L UBB UBC UBE2A UBE2B UBE2D3 UBE2E3 UBE2I UBE2L6 UBE2O UBE2Q1 UBE2R2 UBE2V1 UBE2Z UBE3A UBE4B UBL5 UBQLN2 UBR4 UBTD2 UBXN1 UBXN4 UBXN6 UBXN7 UCK2 UCKL1 UFC1 UGCG UGDH ULK1 UPP1 UQCR10 UQCRB UQCRC1 UQCRC2 UQCRH UQCRQ URI1 UROD USE1 USF1 USF2 USO1 USP11 USP14 USP22 USP3 USP32 USP34 USP36 USP53 USP9X UXT VAMP3 VAMP7 VAMP8 VAPA VARS1 VASN VASP VAT1 VCL VDAC2 VEGFA VEGFB VEGFC VHL VIM VKORC1 VMA21 VMP1 VPS13C VPS25 VPS26A VPS26C VPS28 VPS35L VPS37B VPS39 VPS41 VPS4A VPS4B VPS53 WASF2 WBP1 WBP2 WDFY1 WDR13 WDR26 WDR33 WDR43 WDR45B WDR46 WDR6 WDR82 WDR83OS WIPF1 WIPI2 WIZ WLS WNK1 WRNIP1 WSB1 WSB2 XAB2 XBP1 XPNPEP1 XPO5 XRCC6 XRN2 YAP1 YBX1 YBX3 YIF1B YIPF3 YIPF5 YKT6 YPEL3 YPEL5 YTHDC1 YWHAE YWHAG YWHAQ YWHAZ YY1 ZBED1 ZBTB1 ZBTB7A ZC3H12A ZC3H15 ZCRB1 ZDHHC7 ZDHHC8 ZDHHC9 ZEB2 ZFAND3 ZFC3H1 ZFP36 ZFP36L1 ZFP36L2 ZFP91 ZFR ZMAT2 ZMIZ1 ZMIZ2 ZMYND8 ZNF292 ZNF316 ZNF358 ZNF384 ZNF532 ZNF592 ZNF609 ZNF621 ZNF622 ZNF638 ZNF644 ZNHIT1 ZNRF1 ZRANB2 ZSWIM8 ZYX

Column: jitc-12-12-s002.xlsx-Cluster_8-gene
Genes (1298): AAMP AATF ABCA2 ABCF1 ABL1 ACADVL ACSL4 ACTB ACTG1 ACTN1 ACTN4 ACTR1B ADAM12 ADAM15 ADAR ADM ADRM1 ADSL AFF4 AGRN AGTRAP AHCY AHNAK AHSA1 AKAP1 AKIRIN2 AKR1B1 AKT1 AKT1S1 AKT2 ALDH18A1 ALKBH5 AMPD2 ANAPC11 ANAPC16 ANGPTL4 ANKH ANKLE2 ANKRD10 ANKRD11 ANKZF1 ANTXR1 ANXA1 ANXA11 ANXA2 ANXA4 ANXA5 AP1M1 AP1S1 AP2A1 AP3D1 APEX1 API5 APLP2 APMAP APOE APP APRT ARCN1 ARF1 ARF5 ARFRP1 ARGLU1 ARHGDIA ARHGEF1 ARIH1 ARL2 ARL6IP4 ARLN ARPC1B ARPC2 ARPC4 ARPC5L ARRDC3 ASPH ASS1 ASXL1 ATIC ATN1 ATP2C1 ATP5F1B ATP5F1D ATP5F1E ATP5MC2 ATP5ME ATP5MF ATP5MG ATP5PD ATP6AP1 ATP6AP2 ATP6V0B ATP6V0D1 ATP6V1F AUP1 AURKAIP1 B2M B4GALT2 BAG1 BAG6 BANF1 BASP1 BAX BAZ1B BBLN BCAP31 BCAR1 BCAT1 BCKDK BCL2L1 BET1L BEX3 BGN BHLHE40 BID BLOC1S1 BLVRB BMP1 BNIP3L BOP1 BRD2 BRD9 BRI3 BSG BST2 BTAF1 BTBD2 BTF3L4 BTG1 BUB3 BUD23 BUD31 BZW2 C11orf58 C12orf57 C1R C3 CA12 CA9 CACUL1 CALD1 CALM2 CALM3 CALR CALU CAMLG CAPN1 CAPN2 CAPRIN1 CAPZA2 CAPZB CARHSP1 CARM1 CASC3 CAST CAV1 CAV2 CAVIN1 CBFB CBX6 CCDC124 CCDC47 CCDC50 CCDC85B CCDC86 CCND1 CCNI CCNL2 CCT6A CD109 CD151 CD276 CD320 CD44 CD63 CD82 CD99 CDC34 CDC37 CDC42EP1 CDCP1 CDK16 CDK4 CDK5RAP3 CDKN1A CEBPB CEBPD CELF1 CERCAM CFDP1 CFL1 CHCHD2 CHD3 CHID1 CHLSN CHMP1B CHMP2A CHMP4B CHPF CHTOP CIC CIRBP CITED2 CIZ1 CKLF CLIC1 CLIP1 CLMP CLPTM1L CLSTN1 CLTA CLUH CMIP CMPK1 CMTM3 CNBP CNN2 CNOT8 CNPY2 COA4 COL16A1 COL18A1 COL1A1 COL27A1 COL3A1 COL5A1 COL5A2 COL6A1 COL6A2 COL6A3 COL7A1 COLGALT1 COMT COPA COPB2 COPG1 COPRS COPS2 COQ4 CORO1B CORO1C COTL1 COX7A2L COX7C COXFA4 CP CPNE1 CPSF6 CREBZF CREG1 CRLF2 CRTAP CSK CSNK1D CSNK1E CSNK1G2 CSNK2A2 CSRP1 CST3 CTDNEP1 CTDSP1 CTDSP2 CTIF CTNNA1 CTNND1 CTSA CTSB CTSC CTSD CTSZ CTTN CUEDC2 CUTA CXCL8 CYB5B CYB5R3 CYBA CYC1 CYTH2 DAP DAP3 DAPK3 DARS1 DAXX DAZAP2 DBNL DCAF7 DCTD DCTN1 DCTN2 DDB1 DDIT4 DDR1 DDT DDX21 DDX27 DDX39A DDX42 DDX5 DEAF1 DEPP1 DFFA DHX15 DHX30 DIAPH1 DKC1 DLGAP4 DNAJA2 DNM2 DNPH1 DPP7 DPYSL2 DRAP1 DSE DSP DST DSTN DTNA DUS1L DUSP23 DUSP3 DVL1 DVL3 DYNC1LI2 DYNLL2 DYNLRB1 DYNLT1 E2F4 EBNA1BP2 ECH1 ECHS1 ECPAS EDEM1 EEF1B2 EEF1G EEF2 EFHD2 EFTUD2 EGLN1 EGLN3 EHBP1L1 EHD1 EHD2 EHMT1 EI24 EID1 EIF2S1 EIF3A EIF3B EIF3G EIF4A1 EIF4A3 EIF4E2 EIF4EBP1 EIF4G1 EIF4H EIF5 EIF5B EIF6 ELAVL1 ELL2 ELOF1 EMC10 EMC4 EMD EMP3 ENAH ENO1 ENO2 ENTR1 ENY2 EPHB4 EPN1 ERF ERGIC3 ERO1A ERRFI1 ESYT1 ESYT2 ETFB ETS1 ETS2 EXOC3 EXOC7 EXOSC5 EXOSC6 EXOSC7 EXT1 EZR FAAP20 FAM120A FAM162A FAM174C FAM50A FARSA FASN FASTKD4 FBL FBXW5 FEZ1 FKBP10 FKBP8 FLII FLNA FLNB FLOT2 FN1 FNDC3B FOSL2 FOXK1 FPGS FSCN1 FSTL1 FSTL3 FTH1 FTL FTSJ1 FUS FXYD5 GABARAP GADD45GIP1 GATAD2A GATD1 GBE1 GDI1 GJA1 GLO1 GLRX3 GNAQ GNB1 GNB2 GNL3 GNL3L GOLM1 GOLPH3 GPC1 GPI GPNMB GPX4 GRAMD1A GRB10 GRINA GRN GRSF1 GSTP1 GTPBP6 GUK1 H1-10 H1-2 H1-3 H1-4 H2AX H3-3A H3-3B HBS1L HDGF HDLBP HELLS HES1 HES4 HEXA HEXB HGS HIGD2A HILPDA HK1 HK2 HM13 HMG20B HMGN1 HMGN4 HMOX1 HNRNPA0 HNRNPA2B1 HNRNPA3 HNRNPC HNRNPD HNRNPDL HNRNPF HNRNPH3 HNRNPL HNRNPU HNRNPUL1 HNRNPUL2 HOMER3 HPCAL1 HSD17B10 HSF1 HSP90AA1 HSP90AB1 HSPA8 HSPB1 HSPD1 HSPE1 HTATIP2 HTATSF1 HUWE1 IARS1 ICAM1 IDH3G IDS IER2 IER3 IER5L IFI16 IFI27 IFITM3 IGFBP4 IGFBP7 IKBKB IL13RA2 IL32 ILF3 IMP4 IMPA2 IMPDH2 INF2 INTS1 INTS11 IP6K2 IPO5 IRAK1 IRX2 ITGA3 ITGA5 ITGAV ITGB1 ITPA ITPR1 ITPR3 ITPRIPL2 JPT2 JUN JUNB JUND JUP KCNAB2 KDM5C KHDRBS1 KIAA1191 KIAA2013 KIF5B KIFC3 KIRREL1 KLF13 KLF16 KLF6 KLHDC4 KLHL21 KRT17 KRT7 KRT8 KXD1 KYNU LAMA5 LAMB2 LAMB3 LAMP1 LAMP2 LAMTOR1 LAMTOR4 LAPTM4B LASP1 LCP1 LDB1 LDHB LDOC1 LENG8 LGALS1 LGALS3 LGALS3BP LITAF LIX1L LMAN1 LMAN2 LMNA LMNB2 LONP1 LOXL2 LPCAT1 LRFN4 LRP1 LRP10 LRPAP1 LRPPRC LRRC41 LRRC59 LSM4 LSM7 LSS LTA4H LTBP3 LTBP4 LTBR LUC7L2 LUC7L3 LY6E LZTS2 M6PR MACROD1 MAF MAF1 MAFK MAGED1 MAGED2 MAN1B1 MANBAL MANF MAP2K2 MAP4 MAP7D1 MAPKAPK2 MAPKAPK5 MARCKS MARCKSL1 MAT2A MBD2 MBD3 MBNL1 MBTPS1 MCAM MCL1 MCM2 MCM7 MCRIP1 MDH2 MDM4 MEA1 MED10 METRNL METTL26 MEX3D MFGE8 MGAT4B MGST1 MGST3 MIDN MIF MINK1 MKNK2 MLF2 MLLT1 MLLT11 MLLT6 MMP2 MMP24OS MOB3A MPRIP MPST MPV17 MRC2 MROH1 MSC MSN MT-ATP6 MT-CO2 MT-CO3 MT-CYB MT-ND1 MT-ND2 MT-ND3 MT-ND4 MT-ND4L MT-ND5 MT-ND6 MT1X MT2A MTA1 MTCH1 MTDH MTG1 MTHFD1 MTHFD2 MTSS2 MXI1 MXRA7 MYBBP1A MYC MYDGF MYH9 MYL6 MYL6B MYL9 MYO1B MYOF NAA10 NAB2 NAMPT NARS1 NCBP2 NCLN NCOR2 NCS1 NDRG1 NDUFA1 NDUFA2 NDUFAB1 NDUFAF3 NDUFAF8 NDUFB10 NDUFB11 NDUFB6 NDUFB7 NDUFB8 NDUFB9 NDUFC1 NDUFC2 NDUFS4 NDUFS5 NDUFS6 NDUFV1 NDUFV2 NEK6 NELFCD NENF NFE2L1 NFIC NFIX NFKB2 NFKBIA NHP2 NHSL3 NIBAN2 NMD3 NME1 NME2 NME3 NME4 NMT1 NNMT NNT NOB1 NOC2L NOP14 NOP16 NOP53 NOP56 NOP58 NPC2 NPDC1 NPEPPS NPTN NSA2 NSMF NSUN2 NT5DC2 NTMT1 NUCB1 NUCKS1 NUCLEOLIN NUDC NUDT21 NUPR1 NUTF2 OAF OAZ1 OAZ2 OCIAD2 OGA OGT OLFML2A OPTN OS9 OSMR OTULIN P4HA1 P4HB PA2G4 PACS1 PAFAH1B1 PALM2AKAP2 PAM16 PCBP1 PCBP4 PCGF2 PCOLCE PDCD4 PDCD5 PDCD6 PDCD6IP PDHA1 PDK1 PDLIM4 PDLIM7 PDPN PDXK PEA15 PEBP1 PEDS1 PERP PES1 PFAS PFDN2 PFDN6 PFKM PFKP PFN1 PFN2 PGAM1 PGAM5 PGM1 PGRMC1 PHB2 PHC2 PHLDA2 PHPT1 PHRF1 PICALM PIEZO1 PIGT PIK3R2 PILRB PIM3 PITPNB PITRM1 PKIG PKM PKN1 PLAUR PLBD2 PLCG1 PLD3 PLEC PLEKHO1 PLIN3 PLOD1 PLOD3 PLP2 PLS3 PLXNA1 PLXNA3 PLXNB2 PML PMP22 PMPCA PNISR PNN PNRC1 POLD2 POLDIP2 POLDIP3 POLE3 POLR1D POLR2A POLR2E POLR2F POLR2H POLR2I POLR2L PPAN PPDPF PPIA PPIB PPIF PPP1CA PPP1CB PPP1R12C PPP1R13L PPP1R14B PPP1R18 PPP1R9B PPP4C PPP6R1 PPT1 PRDX2 PRDX4 PRKACA PRKAR1A PRKDC PRMT1 PRNP PRPF19 PRPF31 PRPF40A PRPF6 PRPS2 PRRC2A PRRC2B PRRC2C PSAP PSMA7 PSMB1 PSMB10 PSMB2 PSMB4 PSMB5 PSMB8 PSMB9 PSMC3 PSMD13 PSMD3 PSMD7 PSME1 PSMF1 PSMG3 PTBP1 PTK7 PTMS PTOV1 PTPA PTPRF PTPRS PTTG1IP PUF60 PURB PXN PYCR1 PYGB QKI QSOX1 RAB11B RAB12 RAB13 RAB14 RAB32 RAB34 RAB5C RAB7A RABAC1 RABGGTB RABL6 RAC1 RAC2 RACK1 RAD23A RAI14 RANGAP1 RARA RARS1 RBCK1 RBM25 RBM3 RCN3 RELA RETREG2 REXO2 RHOA RHOB RHOC RHOT2 RNF126 RNF187 RNF44 RNF7 RNH1 RNPS1 ROMO1 RPAIN RPP21 RRAD RRBP1 RSRC2 RTF2 RTL8C RTN4 RTN4RL2 RUNX1 RUVBL2 RXRA S100A10 S100A11 S100A13 S100A16 S100A2 S100A4 S100A6 SAFB SAMD1 SAMD4B SAT1 SAT2 SBF1 SBNO2 SCAF1 SCAND1 SCARB1 SCD SCRN1 SCYL1 SDC3 SDC4 SDF4 SDHA SEC11A SEC13 SEC31A SEC61A1 SELENOF SELENOH SELENOM SELENON SELENOW SEPTIN9 SERBP1 SERF2 SERINC1 SERINC2 SERP1 SERPINE1 SET SETD5 SF3A2 SF3B3 SF3B5 SF3B6 SFXN1 SFXN3 SGSH SGTA SH3BGRL3 SH3GL1 SH3GLB2 SHC1 SHISA5 SIGMAR1 SIN3B SIVA1 SKI SLBP SLC12A7 SLC16A1 SLC17A9 SLC1A5 SLC25A37 SLC25A39 SLC25A6 SLC2A1 SLC2A4RG SLC38A1 SLC38A2 SLC3A2 SLC4A2 SLC6A6 SLC6A8 SLC75A1 SLC7A5 SLCO4A1 SLTM SMARCA4 SMARCB1 SMARCC1 SMC1A SMIM15 SMS SMTN SND1 SNF8 SNRNP200 SNRNP70 SNRPA SNRPB SNRPC SNRPD2 SNRPF SNU13 SNX1 SNX12 SNX17 SOD2 SOX12 SOX4 SPAG9 SPARC SPG7 SPIN1 SPNS1 SPTAN1 SPTBN1 SPTSSA SQSTM1 SRC SRM SRP68 SRPK1 SRPRA SRRM1 SRRT SRSF1 SRSF2 SRSF4 SSR2 SSR4 SSRP1 ST6GALNAC6 STAG2 STAT3 STAT6 STAU1 STC1 STEAP3 STK25 STOML2 STRAP STT3B STUB1 STX16 STX4 SUMO2 SUMO3 SURF4 SYAP1 SYMPK SYNGR2 SZRD1 TAF10 TAF15 TAF1D TAGLN2 TAP1 TAPBP TARS1 TAX1BP3 TBC1D16 TBC1D9B TBCB TCF25 TCF3 TCOF1 TENT4A TERF2IP TFE3 TFRC TGFBI TGFBR2 TGOLN2 THRAP3 TIAL1 TIMM13 TIMM44 TIMP1 TIMP2 TIMP3 TKT TLE5 TLN1 TMCO1 TMED3 TMED4 TMED7 TMED9 TMEM106C TMEM132A TMEM134 TMEM147 TMEM14C TMEM158 TMEM165 TMEM259 TMEM43 TMEM45A TMEM50A TMSB10 TMSB4X TMX2 TNC TNFRSF10B TNFRSF12A TNFRSF14 TNFRSF1A TNIP1 TNPO2 TNRC18 TNS1 TOMM20 TOMM40 TOMM7 TOP1 TOP1MT TP53 TPD52 TPD52L2 TPGS2 TPM1 TPM2 TPM4 TPP1 TPST2 TRA2A TRA2B TRABD TRADD TRAF4 TRAP1 TRAPPC2L TRAPPC3 TRAPPC5 TRIM27 TRIM8 TRIO TRIOBP TRIP12 TRIP13 TRIP6 TRIR TRMT112 TRPC4AP TSC22D4 TSKU TSPAN3 TSPAN4 TSPO TSPYL1 TSR1 TTC3 TTYH3 TUBB TUBB6 TUFM TUSC3 TXNDC5 TXNIP TXNL1 TXNL4A TYMS U2SURP UBA1 UBA52 UBAC1 UBAP2L UBB UBC UBE2B UBE2I UBE2Q1 UBE2Z UBL5 UBTF UBXN1 UBXN4 UBXN6 UFC1 UNG UQCC2 UQCR10 UQCRB UQCRC1 URI1 UROD USF2 USP11 USP22 USP34 USP36 USP9X UTP18 UXT VAC14 VAPA VARS1 VASP VAT1 VEGFA VEGFB VHL VIM VKORC1 VMP1 VPS28 VPS4A WDR13 WDR26 WDR43 WDR45B WDR46 WDR6 WDR74 WDR83OS WIZ WLS WNK1 WSB1 XBP1 XPO5 XRCC6 XRN2 YBX1 YBX3 YIPF3 YWHAE YWHAG YWHAZ YY1 ZBTB7A ZCRB1 ZDHHC8 ZEB2 ZFC3H1 ZFP36L1 ZFP36L2 ZFP91 ZMIZ2 ZMYND8 ZNF316 ZNF358 ZNF593 ZNHIT1 ZNRF1 ZRANB2 ZYX

Column: jitc-12-12-s002.xlsx-Cluster_9-gene
Genes (88): ACTB ACTG1 AHNAK ANXA2 APOE B2M BTG1 CALU CEBPB CFL1 CLTA COL1A1 COL3A1 COL5A1 COL5A2 COL6A1 COL6A2 COL7A1 DDIT4 DPT EEF1G EFHD2 EHD4 ENO1 EXT1 FN1 FSTL1 FTH1 FTL HNRNPA2B1 HNRNPA3 HNRNPUL2 IER3 IGFBP4 IGFBP7 IL32 IRX2 KRT17 LGALS1 LGALS3BP LOXL1 MAF MAFB MARCKS MMP14 MMP2 MT-ATP6 MT-CO2 MT-CO3 MT-CYB MT-ND1 MT-ND2 MT-ND3 MT-ND4 MT-ND4L MT-ND5 MT-ND6 MYC NBL1 NDRG1 OAZ1 P4HB PITPNA PKM PRRX1 RACK1 RHOA RHOB S100A2 S100A6 SAT1 SERF2 SFRP2 SOD2 SPARC SQSTM1 TGFBI TIMP1 TIMP2 TMSB10 TMSB4X TNC TPM1 UBA52 VEGFA VIM YBX1 ZEB2

Column: jitc-12-12-s002.xlsx-Cluster_17-gene
Genes (83): ACTG1 AHNAK APLP2 APOE ARHGDIA B2M BSG BTG1 C5orf24 CALU CAPNS1 CD276 CEBPB CIRBP COL5A1 COL6A1 COL6A2 COL7A1 COPG1 CORO7 COXFA4 CRTAP CTSC DDX6 DPP7 DVL3 EEF1G EIF1AX EIF4A1 EIF5 ENO1 FTH1 FTL GARRE1 GPX4 GRB10 HNRNPR HSD17B10 IGFBP4 IRX2 ITGA3 ITGA6 KRT8 LGALS1 LGALS3BP LUC7L3 MAGED1 MAP2K2 MARCKS MBD2 MMP2 MT-ATP6 MT-ND1 OGFOD1 PITPNA PLOD1 POMGNT1 PRKAB1 PSAP RAB32 S100A6 SENP6 SLC38A2 SOD2 SPARC SPIN1 SQOR SQSTM1 SSR2 TGFBI TIMP2 TMSB10 TMSB4X TPM2 UBA52 UCK2 VEGFB VKORC1L1 WDR26 YBX1 ZFX ZNF365 ZNF516

Column: jitc-12-12-s002.xlsx-Cluster_18-gene
Genes (104): ACTB ACTG1 AHNAK ANKRD1 ANXA2 APOBEC2 APOE AQP1 ARIH1 ATP1A2 ATP2A1 B2M BLOC1S1 BTG1 CEBPB CFL1 CFL2 CKM CNBP COL1A1 COL3A1 COL5A1 COL5A2 COL6A1 COL6A2 COL7A1 CRYAB CSRP3 CXCL14 DES DYNLL2 EEF1A2 EEF1G EIF3A EIF4EBP1 ENO1 FHL1 FTH1 FTL HNRNPA2B1 HNRNPA3 IER3 IGFBP4 IGFBP7 IL32 IRX2 JUN KIF1C KRT17 LDB3 LGALS1 LGALS3BP MAF MAP3K20 MARCKS MBNL1 MKNK2 MT-ATP6 MT-CO2 MT-CO3 MT-CYB MT-ND1 MT-ND2 MT-ND3 MT-ND4 MT-ND4L MT-ND5 MT-ND6 MYC NDRG1 OAZ1 PFKM PFN2 PKM RHOA RHOB RTN4 RYR1 S100A2 S100A6 SERF2 SHISA4 SOD2 SPARC SQSTM1 TACC2 TGFBI TIMP1 TIMP2 TMSB10 TMSB4X TNC TNNC2 TNNI2 TNNT3 TPM1 TPM2 TUBA4A UBA52 UBE2B VEGFA VIM YBX1 ZFP91
